Paper: PMC13668716
Gene lists read by software from the paper's tables and supplementary files (Rummagene). Names were converted to human gene symbols, whatever the organism studied; row order is not kept.

Column: 41380_2026_3702_MOESM1_ESM.docx-0-Unnamed_0
Genes (23): CCL22, FCGR3A, VEGFA, CRTAM, ACVRL1, CD5L, CCL11, GHR, WFIKKN2, GDF15, SIGLEC1, CCL18, HGF, CXCL9, CD6, FAP, SERPIND1, PIGR, CCL21, CD163, NCAM1, VCAM1, SLITRK5

Column: 41380_2026_3702_MOESM1_ESM.docx-8-EpiScore; 41380_2026_3702_MOESM1_ESM.docx-9-EpiScore; 41380_2026_3702_MOESM1_ESM.docx-10-EpiScore
Genes (24): FAP, SERPIND1, CRP, CRTAM, HGF, CCL22, CD6, ACVRL1, CCL11, GDF15, SIGLEC1, NCAM1, VCAM1, VEGFA, GHR, WFIKKN2, CXCL9, CD163, CCL21, SLITRK5, CD5L, CCL18, PIGR, FCGR3A
